Gene lists read by software from the paper's tables and supplementary files (Rummagene). Names were converted to human gene symbols, whatever the organism studied; row order is not kept.

Genes (151): ACTN1 EEF1G MRPS18B MYC FKBP2 GJB2 DAP PDZD7 IFRD2 SEPTIN9 CALR HARS2 EBP ECH1 SREBF1 HSPA9 TXN CSNK1E HSPA1A PTPN12 PPT1 MT1A RPS3 POLR2L ECI1 SDF2L1 INHBA TRIB3 ANXA2 ZFP36L2 UBL5 MT2A HSPA5 TIMM13 PMEPA1 SPINT2 TMSB10 PFDN5 VAMP8 RACK1 CDH1 CITED4 MYL6 EIF3C IARS1 PHGDH P4HB CSE1L ACTB PLAU BASP1 TBCA PRKAR1A SQOR FAU TPT1 DAP3 S100A13 MARVELD1 IL1B YBX1 PYCR1 RPLP0 CAB39 LGALS1 HLA-G RPL30 RPL4 CAP1 EBNA1BP2 ELOB TP63 HSPH1 VAT1 RPS24 TMEM230 TXNL4A PRDX5 SLC39A14 F11R SMIM29 DAB2IP HERPUD1 MT1E MT1G CBS PHB2 COASY RPL15 SERF2 MT1H MT1X ITGA6 TUBB3 CEP170B MANF HSBP1 HM13 ASNS KRT17 MT1B KRT10 SNX5 LDHB PCK2 GSTO1 YWHAB S100A2 ATP5F1A MFN2 EIF3K RPN1 BEX2 EPRS1 PYGB DHCR7 UBA2 DDX50 SSRP1 SEC13 MGST3 RAC2 FBL PSME1 LAMP1 PDIA4 RHO ATP5PO AREG RHOC SSR2 EIF4A2 XBP1 ATP5MG PPP1R14B HADHB RPL34 TARS1 JUNB LAPTM4B SAR1A PSMA6 PORCN AARS1 RPL3 GHITM RPL13 CARD10 PDIA6 NDUFS5 CD44
Column: main.nxml--Gene_symbol
Caption: the initial pool of the putative gravity sensitive genes in the SMG-treated keratinocytes (see **Table 1**)  Identification and clustering of 162 putative gravity sensitive genes*AREGARMETASNSCALRHERPUD1HSPA5IARSPCK2PDIA4PHGDHSDF2L1SREBF1TRA1TRIB3AARSATP5A1ATP5OBC000228BEX2C15orf21C20orf30CBSCARD10CDH1COASYCSE1LD00022DAB2IPDAPDAP3DCIDHCR7EBNA1BP2EBPECH1EEF1GEIF3S12EIF3S8ENST 00000265423EPRSF11RFKBP2G10GARSGHITMGNB2L1HADHBHARS2HM13HSPA9BIFRD2ITGA6JUNBKIAA0284KRT10KRT17KRTHA3ALAMP1LAPTM4BLDHBMARVELD1MFN2MRPS18BMYCNSEP1P4HBPDIA6PDZK7PORCNPPP1R14BPPT1PRDX5PRKAR1APYGBRPL3RPL4RPL13RPL15RPL30RPL34RPLP0RPN1RPS3SEC13L1SEPT9SLC39A14SNX5SPINT2SSR2SSRP1TARSTIMM13TP73LTXNXBP1YWHABBASP1CD44CITED4DDX50EIF4A2GJB2GSTO1HSPA1AHSPH1PLAUPTPN12RAC2RHOSARA1SQRDLTMEPAIUBA2MT1AMT1BMT1EMT1GMT1HMT1XMT2AENST 00000245185ACTBACTN1ANXA2ATP5LC6orf1CAB39CAP1CSNK1EENST 00000361624FAUFBLHLA-GHSBP1IL1BINHBALGALS1MGST3MYL6NDUFS5PFDN5PHB2POLR2LPSMA6PSME1PYCR1RHOCRPS24S100A13S100A2SERF2TBCATCEB2THC2276562TMSB10TPT1TUBB3TXNL4AUBL5VAMP8VAT1ZFP36L2

Paper: PMC5054098
